Paper: PMC6323705
Gene lists read by software from the paper's tables and supplementary files (Rummagene). Names were converted to human gene symbols, whatever the organism studied; row order is not kept.

Column: 12884_2018_2152_MOESM1_ESM.docx-0-Gene
Caption: also run adjusting for age, BMI, interval between pregnancies, and new partner (Additional file **1**)  Table S1. Association of SNPs, adjusting for statistically significant risk factors. (DOCX 16 kb)
Genes (15): ACVR2A FLT1 GRK4 NOS3 PON1 DRD1 GSTP1 MTR CTLA4 EPHX1 CYP1A2 AGT MTRR COMT IL1A
